Paper: PMC6527683 (part 8 of 12)
Gene lists read by software from the paper's tables and supplementary files (Rummagene). Names were converted to human gene symbols, whatever the organism studied; row order is not kept.

Column: 41467_2019_9773_MOESM17_ESM.xlsx-Supplementary_Dataset_14-Supplementary_Dataset_14_Predicted_regulatory_effects_of_genes_SR__Monocytes_r2_0_5
Caption: Supplementary data 14
Genes (1548): SLC37A2, MPHOSPH8, SLC9A4, MCTP2, FOXK2, PRPSAP2, PPP1R3A, SORBS2, TNFSF11, PNRC1, NUDT2, RELCH, CXCL10, MFF, SLC6A12, COMMD7, ECRG4, CSRNP1, PLPPR4, KYNU, CDH3, ANXA8, HFM1, DMRTA1, C2orf69, GBF1, GTF3C3, SH3BP2, ACSF3, CD47, ZNF445, PKP4, PTPN11, TOPAZ1, LCN6, ARL8B, RCL1, NICN1, TSPAN12, ATG16L1, KIF26B, KCNE3, SUMF2, NAV3, KCND3, FOXC1, AKAP13, PCF11, ST3GAL4, CASP8, CHD6, OSMR, TECRL, POLR2G, TEP1, NREP, APOA1, IL36B, RUSC2, CARD8, SLA, B4GALNT3, COMMD3, GRM7, UQCRHL, RNF41, EYA4, PCDHB4, GJC2, TMEM26, ZZEF1, FLACC1, CEP170, OR5AN1, DENND1B, AUH, OBSCN, ZNF782, CEMIP2, MAFB, ART3, MBP, TMEM17, RAB38, DNAJC16, SLX4IP, PC, ZCCHC4, TBC1D10C, CCR6, HSP90B1, GLT8D2, KCNJ3, HNRNPA1L2, TG, SEMA4A, TNPO2, MAPRE1, PLD2, TTC7B, NFIA, ST6GAL1, ZMYND8, MTMR7, STIMATE-MUSTN1, NUDT12, KIAA0040, DAO, DPPA4, PRSS48, INPP4A, ZKSCAN7, CEP43, RIPOR3, ZNF850, LAT, GIMAP1, NKX2-3, NUBPL, SNX14, FST, CMTM4, GREB1L, ALG2, PHEX, TDG, POLR2K, MYT1L, CTSK, EBLN1, PRKCH, NFIL3, ANKRD33B, RAB3GAP2, NRDE2, GTF2E2, VWA3B, MYO7B, ABCC2, SP5, GPC1, INSYN2A, ULK3, STK31, PLEKHM2, ROBO4, DHPS, TRUB1, CNTFR, SCN1A, C1QTNF12, SEMA4D, PSPH, TTC28, EGLN2, ATXN1L, KLHDC1, AP1G1, SAMD15, FEZ1, MPEG1, ENO3, CPNE7, TDRD3, ICOSLG, ZDHHC14, SYN2, LRIG1, LRRTM2, USP12, HOOK2, CDH4, ATXN3, FUT8, DNAAF2, CYTH3, CPEB4, GATAD2B, IFNGR1, CCNG2, NPAS3, NIPBL, DMRT1, SYNE3, CCDC196, JUNB, WBP1L, SMIM8, EEPD1, LRFN5, GRIK3, COQ8B, GUK1, MTCL1, CDKN2A, ROBO1, CTSC, PHF7, COLEC12, WWP2, CLIC5, AS3MT, RANBP6, MCTP1, PAX7, KCNJ6, VPS37A, TRMT44, IWS1, PDE4B, SLC30A5, NT5E, CDKN2C, SS18L2, JCAD, NDUFS5, SCG2, IFRD2, KRR1, UQCC6, RHOD, ARSJ, VWA8, CCDC12, EBF1, TMC2, LRRC4, HEATR4, U2AF1L4, POU6F1, PPM1M, RBMS3, LZTFL1, KCNN2, ADAM7, TUT7, USP3, CCDC15, BCKDHB, SPR, ZNF488, ING3, LPL, PCDHB3, KLF7, EMX1, HEPACAM, KRTAP16-1, RASA1, ZNF652, SLC45A1, C6orf163, TUB, DHODH, XRCC1, SMG6, SLC2A4, CORO1C, SPIDR, TNFRSF11B, CHST1, CALN1, PCBP2, SIRPG, IL6, REEP3, RBPMS, TSN, SMAD1, CNOT7, CNPY1, TBX18, AIM2, ITGAX, ITGA6, PRSS50, CHD7, EDN2, DLG4, PAXBP1, ARHGAP15, ACAD11, TAF4, MTDH, PLCE1, TRAM1, CRLF3, ERCC3, KLHL22, EIF2B3, CCDC7, FOXF2, GLYCTK, PMF1, CD55, IQGAP2, NFKB2, SYT3, COL13A1, TMEM106B, ZNF510, CRPPA, BLTP3B, SGF29, ULK1, PDLIM1, NUP153, AQP9, TLR1, PTCH2, BCL2L13, GPR33, IL18RAP, ZBTB16, SLAIN1, SCMH1, RIN3, DIRAS2, RIMS2, ERBB4, ANAPC4, XCL1, IGFBP5, PCGF6, MAP4, FREM2, DSE, SPTLC1, CHURC1, TOX, TAMM41, CADM3, MGAT5, MRPS5, TMA7, CNTLN, NGF, PVALEF, CSK, DYM, INPP5D, CNMD, ZNF490, IL38, KRTAP9-7, ORC3, THSD7A, LGI3, TAGLN, PPP3CA, ZNF589, SLC9A8, ATP6V1E1, ARF1, ACP3, MPI, ZNF423, TAOK1, UBE2E3, TNS1, KIF17, KREMEN1, AP1AR, RAN, TMEM263, SNCG, RTBDN, MPHOSPH6, TDRD9, IL33, MROH5, FAM221B, FBXO3, KLF6, HMCN1, TRIR, TMEM178B, PAX1, OMA1, PCNX1, PHC2, PPP2R2A, MACF1, ITCH, EMID1, OR11H4, MYCN, UROD, APCDD1, STARD13, IL36RN, PLEKHG4B, RAB13, ENTREP2, ANKDD1A, DAZAP2, USP15, SLC3A2, GOLPH3L, SLC6A19, ACSM6, RBBP8, RYR3, RBMS1, MARK1, NUSAP1, EPHX2, PHACTR1, SMAGP, ABCB5, POLD3, ZNF502, SAMD5, MED15, ANXA1, IL33R, MTAP, AGBL1, SEMA3G, SLC44A3, SEC22C, GLIS2, HES1, PSEN1, ZNF441, FAM241A, TWF2, RARS2, NR5A2, PPP2R3A, HORMAD1, ABCA7, POU2AF1, LIN9, LPCAT1, ERRFI1, CTSS, GRIA1, JAG1, ACOXL, RPP25, LCE2D, SYT1, PHLPP2, CHAT, UBE2O, PARP11, FAM107A, MARCKS, PXDNL, USP28, TCF15, CTNNA3, PRICKLE1, MPO, LCE1F, TAB2, TAF6L, TIAM2, NMU, TIFA, CSF1, IQSEC3, SLC18A1, RIMBP2, CFDP1, MON2, CPS1, NCKIPSD, ZMYM5, RPL14, CSPG5, GULP1, BHLHE40, PRDM6, SLC22A5, AKAP10, NIPAL2, VAV3, NUDT14, CNOT2, ABHD6, ASB3, PLCL1, UBE4B, CPSF6, IER5L, CADM1, DPEP1, LPIN3, EIF2AK1, CTNNBIP1, MGMT, CCDC102B, MGAT4A, PELI2, GDAP2, PTPA, LTK, TPD52L3, SRGN, ADGRL3, KRTAP9-1, DLL4, ARID2, PHYH, PTPN1, SAT2, ARID4A, DNAH5, GBA2, IL11RA, CNTN1, CR1, BCAR1, GJA1, ARMC8, CYP19A1, UBE2W, DIAPH3, FTCDNL1, PPHLN1, SLC35G4, CSNK1G3, RAB3C, SELPLG, HTR3A, NCOR2, SPATS2L, NEFM, DNAJC1, GLI2, BLOC1S6, STXBP5, CHURC1-FNTB, GPR15, TFPI2, COL6A6, DTX4, IL21, CETN3, RPS23, CYP26B1, CDH10, TMEM244, SYT10, MRPL14, OR2L13, ABCA8, TIMP4, NACA2, GARIN3, NCOA3, ABTB3, TTC5, LCE4A, MAP3K2, TLR9, PHF23, TTC39B, TRIM33, INSIG1, TXNDC8, FNIP1, BTBD19, WNT3A, LIPG, BAZ2B, CYP2A6, COL26A1, CD247, ATRN, MACROD2, EIF1B, SEZ6L, NINJ2, ZNF74, REEP4, BNC2, AP1B1, ASPG, ACOT11, RPP14, KCNMB4, ARPC2, HGSNAT, HIP1, SIGMAR1, SCN11A, TCF7L2, SLC4A4, SEC14L1, ANKRD42, GATAD2A, NFAT5, ZPR1, SLC25A44, TERT, KCNK13, SRP54, SUMF1, SPRED1, EPB41L1, ABCA9, OXGR1, TSPAN2, CLMN, VWA5B1, CYRIA, IL10RB, GPR149, KLF10, MARVELD3, DOCK10, TCAIM, FOXN3, ADAM12, RDX, RNF212B, PHB1, ZNF823, MB, ATF7, SLC30A4, CYP1A2, KIF13A, DCUN1D5, SDF4, ZNF362, SYT6, SLC9A2, EPS8L3, SLCO4C1, MTPAP, GIMAP6, CDK19, PALM2AKAP2, NABP2, TVP23B, MAML3, SLC39A12, SPHK1, TMEM135, CHCHD2, SPECC1, TMEM98, AKR1B10, RNLS, IFNAR1, ENOX1, PRXL2C, CHRNA2, FCRLA, LRRC41, STON2, ALDH7A1, ARMH1, ITPKC, OPCML, TOMM20L, HAVCR2, NOVA1, PALLD, PDK1, ELAVL4, ARHGAP26, STXBP5L, PRKD3, KCTD14, COA5, ATP6V1G3, ERCC6, PHKG1, CMYA5, ADAMTSL4, LCE3A, FARS2, ARHGAP33, SPRYD4, ESYT3, KDM3A, CMSS1, B3GALNT2, DPP4, AHR, TMCO5A, TGFBR1, PTPRC, STUM, GP1BA, ENHO, HHLA2, FAM167A, FAIM2, IL23R, CPOX, IPO8, ADIRF, POR, ITPR1, PROC, SYK, HECW2, PCDH9, GSAP, NRAS, TLR10, IFNG, CBFA2T3, CXCL9, SLC8A1, SYT12, TMEM161B, BBS4, KRTAP9-9, RPL17-C18orf32, LCE3D, KPLCE, TSGA10, PRKCD, TTC21A, FBXO42, FRK, PSENEN, NPFFR1, DSCC1, TRIB1, TMPRSS12, EYA1, KRTAP2-3, NME9, TRIP11, COX5A, STARD10, ZC3H7B, LRRC63, SLC38A7, CNGA3, RHPN2, RGS6, CHD2, LRRC30, SPTB, LCE3E, PDZRN4, TFPI, ITPK1, MITF, FYCO1, ADORA3, DIP2B, KDM2A, CABCOCO1, HLX, NLN, CXCR6, SGMS1, OR13J1, CS, OR7C2, HIC1, ITGB1, TEF, STIMATE, PRL, ALDH1A2, CERS5, PXK, PBRM1, RBMS2, SAV1, GRPEL1, LARGE1, TGFB1, VAPA, CXCL13, RASD2, ITGA2, IL5RA, ACAA2, STAU2, MEF2C, ATRNL1, RBM33, CCDC146, MMP13, TK2, BBS10, NCAN, PGD, GPRIN3, SNX13, ARHGEF7, MCL1, WDR6, EDNRA, STOML3, GXYLT1, FAM149A, TSHB, CSDE1, NMUR2, NEGR1, INSYN1, CD44, OASL, ATAD5, LIPC, HTR5A, NT5DC1, CPLX3, IL17B, GRID2, TPBGL, GCG, PPP4R1, BRMS1L, CCT6A, FBXO43, ZNF35, CCDC171, GET3, PWP1, TMEM8B, CTSV, HIVEP3, MBD5, ZNF608, RASGEF1A, CDC42SE2, SIK3, PI4K2B, BMPER, ALS2CL, NUPR2, CXCR1, SOX5, VAV2, SDCCAG8, QTMAN, RPS6KA5, INA, UCMA, PLEKHO2, NCOA6, CLEC18A, MEIS2, KRTAP3-1, AKR1B1, GTF2E1, GORASP1, PDE1C, C12orf71, LRRK2, IGF2BP3, DMBT1, MLLT10, DNAAF9, GNB5, CABP7, GMIP, AGPAT4, PMF1-BGLAP, SDK1, SLC12A7, KIF2C, CEBPA, CDKAL1, ELOVL5, TAT, SLC7A8, INSL6, FOXP1, IFT57, KRTAP9-4, C2orf66, ITIH4, CRISPLD2, HNRNPA3, KRT33A, KIF20B, TSPOAP1, IL18R1, SSH3, KIAA0319L, DNTT, SREBF2, WDR62, EYS, C11orf91, NT5C2, UHRF2, GNAQ, TM7SF3, SLCO6A1, FBLIM1, PUS1, INSL4, TTC39A, MKI67, GLIS3, PALMD, KIAA1671, APOC3, ABCA6, NFATC1, PAFAH1B2, PANK1, RPL37A, SCARF2, GALT, NR3C1, SHANK2, RNF216, NRG1, TMPRSS11A, SLC35A1, CDC25A, TBC1D14, SDAD1, TERB1, MYO18B, HPSE2, ZNF536, SLC4A10, ZNF804B, RFT1, DNMT3B, SRXN1, SETBP1, ZCCHC14, PSMC1, BEST4, FHIP1A, PHF5A, VGLL4, SIRAL1, ZCRB1, RPL36AL, ZBTB32, IARS1, PDCD11, LCE1E, KLHL25, KIF9, CTTNBP2NL, CHEK1, POLR3H, ARHGEF19, FOXK1, INSIG2, ARL14EP, STT3A, IL36A, NRROS, CALHM1, TOP1, ENTPD7, SPAG8, ATG16L2, SCLT1, SLC34A2, NDUFC2-KCTD14, GC, CERKL, BLNK, MAN2B1, SCAP, EXOC5, ASCL1, FOCAD, PSMD14, EIF2AK3, CR1L, MAST1, NKTR, SPRY2, WDR83OS, GIMAP2, P2RX7, TOMM7, SLC5A10, SYT4, CNOT1, ERBIN, GPR78, TBC1D1, TREM1, PREP, ZNF821, RSPO3, BUD13, MAL, DPT, OTUD4, IBA57, LIPT1, RUNX2, KRTAP2-1, DNAH1, CCDC134, DSCAM, RGMA, SV2C, SLC41A3, L3MBTL3, JTB, ELP6, ALAS1, RORA, TTC29, ZHX3, TMPRSS3, GAD1, ZC3H11D, C2CD4B, SLK, TXN, CCR9, CD59, ST6GALNAC4, HTRA1, KRTAP9-6, MRAS, LTBP4, NUP210L, LMO1, NAAA, PPP1R17, PIK3R1, IL2, TRIM72, GOT2, SLC39A10, PRR5, NUMBL, SIDT2, ABHD17B, SPATA21, CNEP1R1, ATL1, JPH3, LRR1, OTOS, SPARC, ARAP1, TENT5A, FLRT2, CHIT1, LIN37, RNF167, KCNS1, SCTR, ELOVL6, KCNJ2, MRPL55, OPALIN, NCOA2, NALCN, AZIN1, TTC21B, ITGAM, DACH1, SSH2, TRAM2, CXCL11, SCAMP2, A3GALT2, MIA, PROSER3, TIPE3, KRTAP1-5, CRYBA4, EXOC2, CYP2C8, INO80C, RASAL2, BTG4, COX6B1, GNA14, ATF1, BEST2, MMRN1, KLHL29, AGBL4, TNFRSF11A, LRIG3, MRPS31, CEP120, ABRA, SPACA1, NKX2-2, FDX1, FAT2, PRPSAP1, MAP3K9, NMNAT1, GAB2, FBLN5, PPM1K, GGT5, UPK1A, MEIS1, STX2, GCLC, MSMP, CFAP206, MPPED2, DAB2IP, IGF1, SEMA5A, GPR12, SNCA, PGAP1, WDR82, COL11A1, GADD45G, NHSL1, PKN2, TMPRSS11D, MYO1D, LRRC8A, ST8SIA4, AKAP11, THBS2, ENTPD3, APBB3, LIMA1, IGFBP2, PFN1, EPHB1, HS3ST5, MAP4K5, GAS1, BOD1, ZFHX3, PIGN, GOT1, RAPGEF6, PARP2, CFAP61, DCTN3, DCP1B, DCUN1D4, UBE2J2, HTR3B, AAR2, VPS13A, STEAP4, NDUFB1, PSEN2, SLC39A1, TOB2, STAB1, SMDT1, ZNF114, FAM20A, HSPB6, LURAP1, SHQ1, RPIA, SLC7A10, ANXA13, MME, SLC35F5, ABI3BP, C1orf35, PLCG1, HAVCR1, CROT, KRTAP4-5, FSHB, KCNB2, GLMP, KRTAP3-2, ITPKB, XRCC6, TMX3, LMO2, PAPLN, NARS2, DDX51, GLS2, CAMP, TNFRSF13C, CERS3, MED7, ATP6V1C1, GNG7, UGT8, KMT2B, SDHB, ZSCAN20, ATP13A2, KPRP, OR7A17, KCNA4, ARNT, NAP1L1, MAP1LC3B, PTBP2, CSF3R, WDR83, HNRNPUL1, DNMBP, RNASET2, EEIG1, PCSK9, ITGB8, RBFOX1, LMAN1L, NQO1, TSPYL5, CA12, FOXO1, N4BP1, ERGIC1, RAD54L, FAT3, ALDH1A1, B3GNT2, RYBP, R3HCC1L, UST, URI1, CNTNAP5, DENND4B, IFI16, RABGAP1L, SULT6B1, SIM2, ANKRD10, HSF2, ALG10, EN1, CRB1, SSBP3, CLINT1, TBC1D21, ARHGAP22, KRTAP29-1, SUN5, KRTAP1-1, KLHL40, ACAN, SPMIP6, KCTD21, MINK1, MED21, TRAPPC6B, TEX26, SCYL2, TGFBR2, AP1S3, CASP10, IL36R, NEK1, SNRPA, ARHGAP20, RPRD2, PSMA3, DNAJC13, EFCAB11, TRA2A, MYO5B, OXR1, LCORL, ARHGEF3, KIF5C, C1orf185, TMEM179B, FAM177A1, IQSEC1, STXBP6, RGCC, PEX5L, CSGALNACT2, PLA2G4A, ADAMTSL3, JAK2, AXL, RNGTT, SLC16A12, EMILIN3, CFAP53, IGFLR1, CHST4, CPLANE2, PHLDA1, SLC6A20, MED13L, PRDM1, TARS2, PARP1, CUTC, RPS6KA2, FOLH1, RFPL4B, RPAP1, PBX4, ANTXR2, CENPW, PITX2, ISG20, ZEB2, SETD2, SLC27A2, TBX4, POLE2, STK38L, ENSA, ACSS2, EP400, CLDN7, CDH1, LRRC20, IST1, DDI2, ST6GALNAC6, PLA2G4C, IRGQ, SATB2, RNPC3, SGCB, FBXO45, SPAG1, TWSG1, CDH13, TTLL11, SFMBT1, ITGA1, PIEZO2, BRF1, NEDD9, TRAK2, CALHM3, USP48, LZIC, EBF2, FBXW9, RET, SH3GLB2, ABCB4, DDHD1, TNKS, TANK, AGO2, SPOCK1, NOB1, PIEZO1, GEMIN2, PELI1, EMP3, TPRG1, FOXO3, PSPC1, PPM1H, EXO1, PIGU, BID, SCAF11, SETDB1, SYT13, CREB1, KRTAP9-2, YTHDC2, COX7C, IKZF2, ITK, NIN, FRMD4A, SPATA13, PITPNM3, FAM174A, SLC25A28, ARNT2, NME6, WDR48, AKIRIN2, DAB1, EXOC6B, CCDC97, ATP8B4, STN1, GIMAP1-GIMAP5, NOXRED1, CTDP1, USP42, CHRM1, SEL1L, EPC2, NCK2, RNASEH2A, DLGAP4, PHYHD1, BCL2L14, ZNF644, RPS8, PLCL2, DPP10, TFAP4, ESCO1, TF, TBCE, PRDX2, RORB, BCL2, FAM3D, WDR64, FAM219B, TRPC6, UPP2, NPR2, KIFBP, HS6ST3, PREX1, ZDHHC7, LCP2, HMGN2, SLC1A6, CKAP2, DIP2A, SAG, FBXO31, VIPR1, CPED1, CERS4, SCAF8, MSC, CCNH, DIPK1B, ISX, VPS18, PKD1L3, COG6, PPIL3, PADI2, ZBTB47, CHRNE, LCN10, CTDNEP1, TNIP2, FRMD5, RPH3AL, ZNF197, TENT5C, RPP25L, HINT2, GATD3, RNF19A, SHISA9, SND1, ATP11B, NBEAL2, RBP7, SLC4A11, UCK2, RNF152, EGFR, KIF26A, FAM219A, UBE2G1, SORCS1, DYRK2, RPS6KA1, STK4, RAB15, RPH3A, ALPK1, IL1RN, SEC23A, NRXN3, VIPAS39, EXT1, SGSM2, ARID3C, TMT1A, PPARG, COL18A1, SMG5, CYP27C1, CCDC150, CACNB2, RIC3, ACTMAP, DEPTOR, NRP1, MED30, SSH1, NUMB, CACNA1C, TP63, PDE4D, THOC1, COL6A5, B4GALT5, CAPRIN2, DOCK1, CCND2, SBF2, GATB, CUX1, FAF1, KLHL38, C11orf86, PTPN23, SUSD2, TLR3, NDRG4, CD19, ETHE1, YAF2, DPYD, TOPBP1, FAM181B, PRR5-ARHGAP8, KLF3, AMPD1, PTPRM, E2F7, LCE2C, MSRA, LIPT2, PID1, UGGT2, ITPKA, POU2AF3, CD320, DNAI1, ANKRD18B, FCHSD2, KLHL18, BSND, NT5DC2, ABHD5, RNF11, CHAC1, KRTAP17-1, ZFYVE16, NPY, ZDHHC2, ZNF791, KANK1, ALDH1L1, ATP10A, SHBG, PTEN, STK39

Column: 41467_2019_9773_MOESM10_ESM.xlsx-Supplementary_Dataset_7-Supplementary_Dataset_7_Predicted_regulatory_effects_of_genes_GW__Th1_cells_r2_0_5
Caption: Supplementary data 7
Genes (411): SPRED2, RUNX3, CAMK2G, ZGPAT, THSD7B, NANS, IRF8, SCNN1A, CLCN6, GSDMA, SLC9B2, PDE4C, LRRC34, MYO19, KLHDC7B, FUCA2, CXCR4, RPS6KA4, BATF, RBM17, IQGAP1, MADD, AFF1, KCNK10, TM9SF2, TRIB2, SLC9B1, RMI2, KASH5, TRIM14, ZMIZ1, TNFRSF1A, EEF1AKMT3, BANF1, ZBTB8B, PIK3R2, CD58, ZNF697, BCAS1, SATB1, TNFAIP8, SART1, CARD11, FOSL1, PRM1, BAD, PSMC3, RGS14, RAPH1, UPK2, SYF2, RGS21, TNFRSF25, CST6, MANBA, MXD3, PPP4C, HAAO, TEAD2, PITPNM2, EFEMP2, DOC2A, ASF1A, DOK6, WWOX, PPM1F, DIPK1A, EXTL2, NLRC5, TXK, CTLA4, PTPRK, COPB1, SPRY4, NCAPH2, BRAP, ERG, CD70, PUS10, RSPH3, TET2, LITAF, UBE2D3, PTPN11, ALDOA, IL22RA2, MYB, EAF2, PHACTR2, ZNF365, TOX2, NAA25, SCO2, FAM167B, SHC1, MALT1, SPEF2, PRXL2B, TNP2, EPPK1, PDE3B, FRMD6, TBKBP1, SBNO1, MAPK3, RPL24, IFITM3, ESRRA, NR1D1, SYDE2, TTC34, MERTK, SLAMF1, PTRHD1, CLEC16A, RPS6KB1, SMARCA4, CIMAP1B, TMEM94, PYGO2, CHRNA9, EFCAB13, PARP10, NAMPT, ARHGEF25, TOP3B, ZBTB11, ANAPC1, PLEC, TSGA10IP, CBLB, EXOC6, PSMA1, CD48, YPEL3, MAP3K14, ORMDL3, RAB3A, SESN3, CCDC88B, CMC1, GRB7, ACP2, RNFT1, ABI3BP, PBXIP1, FCRL1, CD28, VCL, MRM1, LEF1, INSC, PLXNC1, TREH, KCNH8, IKZF1, CXCR5, GGNBP2, STAT4, PHGDH, PHEX, IKZF3, CDK2AP1, GNG2, ALPK2, TENT4A, ZC3HAV1L, IMPG2, FOXP1, NPEPPS, BSDC1, TSFM, S1PR1, CYP24A1, FNDC1, VMP1, DLEU7, SDK1, RASA2, PTGER4, CD40, GRAP2, PLEK, FCRL3, IQCB1, EIF3B, CENPO, MPHOSPH9, HOXA1, NDFIP1, B4GALNT1, ATXN2, EIF1AD, HHEX, METTL1, TRAF3, TLCD3B, PVR, LRRC31, DAB2, DHRS11, LIMK2, C3, NR1H3, EOMES, SLC25A19, KPNB1, ITSN2, OLIG3, SLC12A5, MRPS7, OGFOD2, CD69, CCNE2, FCRL4, CHST12, LENEP, FAM76B, GRB2, ZNF532, SH2B3, MECOM, ZBTB38, NCOA1, INTS8, VDAC1, CTSH, CALCB, LRRIQ4, MAST3, ALDH2, DDX6, REL, FBXO48, CAVIN1, TMEM87B, PTRH2, ILDR1, CAPSL, KRABD3, GFI1, KEAP1, MCM9, AGAP2, TEC, SPMIP7, CD37, ATXN1, LBH, C1orf52, VANGL2, KCP, IL2RA, IFI30, RAD51B, CTDSP2, KMT5A, KLF2, ACTRT2, TCF7, IRF5, RASGRF1, CKS1B, SOX8, FIMP1, PFDN4, FLAD1, TUBD1, ARL6IP4, ADO, MYNN, MMEL1, CATSPERZ, POGLUT1, CD86, LCK, TBX21, EVI5, POU5F1B, NCF4, GNPDA1, IL12A, GLB1, RGS1, SLC6A16, LMAN2, STK38, CLEC2D, TRAFD1, KIF11, IQCJ-SCHIP1, DEXI, IL7R, CISD2, ESPN, ZFP36L2, RRAS2, SLAMF7, TNIP3, BCL9L, SLC2A4RG, CD226, PPA2, DRAP1, CD5L, TMEM39A, KIF21B, SP110, MPV17L2, GATA3, PDE4A, TRMT112, TBC1D3G, ALCAM, THRA, GPR65, ACTN1, ACTRT3, THEMIS, NCOA5, KCTD20, TSEN54, CSF2RB, SP140, LCLAT1, SYPL1, ETV7, CYP27B1, SLC34A1, IDE, TRIM71, TIMMDC1, TYMP, HBS1L, JADE2, CCR4, JAK1, RREB1, STAT3, IL20RA, MAPK1, RCOR1, BCL10, ZPBP2, VEGFB, ZNF746, SENP7, RILPL2, PXT1, DKKL1, MTF2, GSDMB, TBX6, CD200R1, TNFSF14, BATF3, ARHGAP31, RPL5, PKIA, UBASH3B, GRINA, ZNHIT3, GGA3, ANKRD55, ZFP36L1, S1PR5, RHOH, NDNF, SLAMF6, CYP2R1, MTRFR, EPS15L1, AVIL, ZBTB7B, ETS1, CLTC, HECTD4, PEX2, ZC3HAV1, ABCB9, IL15RA, VCAM1, DYNLRB2, CDK4, PLAU, SLC30A7, ELMO1, DDB2, PLCB3, OS9, GOLGB1, INAVA, DPH5, BACH2, TAGAP, SAMD7, TNFRSF14, KCTD13, CD5, MYBPC3, CD6, LY86, SOCS1, MIF4GD, TP53INP1, GALC, TGFBR3, ENTHD1, AHI1, PRR5L, MAF

Column: 41467_2019_9773_MOESM22_ESM.xlsx-Supplementary_Dataset_19-Supplementary_Dataset_19_Predicted_regulatory_effects_of_genes_SR__Treg_cells_r2_0_5
Caption: Supplementary data 19
Genes (1077): USP12, R3HCC1L, SLCO4C1, ACP3, PRPSAP1, CETN3, TMEM161B, PCBP2, MAP1LC3B, HINT2, RET, IL10RB, LRRC41, RNF19A, ABTB3, ATP11B, MYO7B, FBXO31, TBC1D21, ELP6, AP1AR, ACSF3, MRPS31, ORC3, SLC3A2, ZBTB32, SCYL2, TM7SF3, CEMIP2, KRTAP29-1, UBE4B, B3GALNT2, TK2, SNX13, TRIM33, TMEM17, SCAMP2, PHF7, TOMM20L, ZBTB16, CCDC102B, SYK, AKIRIN2, SIDT2, SLX4IP, MED7, PBX4, CEP43, SLC38A1, OXR1, ZCRB1, CHEK1, DLGAP4, BRMS1L, IFNGR1, AGO2, UBE2J2, SRXN1, LZTFL1, TTC39B, FDX1, FBLN5, VIPAS39, SLC34A2, RBM33, MSRA, AMPD1, PPM1M, ATP6V1C1, IL18R1, ABCC2, CCDC12, SIGMAR1, HPSE2, COL18A1, ZNF821, SH3BP2, ESCO1, DLL4, RPIA, CHURC1-FNTB, SDHB, PIK3R1, MAST1, ING3, CNTN1, HSP90B1, SIK3, RPL17-C18orf32, RNASEH2A, JUNB, COX5A, ZNF114, ITK, INA, TNPO2, NCK2, SPACA1, USP48, NOB1, GLS2, C1orf35, COL6A5, SCAF11, ATXN3, SLC19A3, NAP1L1, CROT, POR, ACSS2, UCK2, PKD1L3, FAM3D, C11orf86, FAM174A, SIRPG, TAOK1, DHODH, MCTP1, ZNF608, TANK, POU2AF1, UCMA, NFIL3, KLF6, NQO1, NBEAL2, IL36B, RASGEF1A, SYN2, SETDB1, KIAA0319L, PREX1, UBE2W, LRR1, DIP2A, IGFLR1, TGFB1, TMCO5A, KCNMB4, ENTPD3, ITPKB, LPL, SEC22C, ATRNL1, ABRA, CRLF3, UBE2E3, POLR2G, TDRD3, LTK, COA5, PIGN, IPO8, CNOT1, KCND3, FUT8, RNF152, SLC27A2, CABCOCO1, CCDC7, GLYCTK, LIN37, SLC16A12, MARVELD3, HFM1, SSH3, PSMA3, ARMC8, DOCK10, RBP7, ANKRD42, ERCC6, ARID3C, MKI67, PROSER3, EPC1, GARIN3, IFNAR1, MINK1, NOXRED1, LCE3A, NDRG4, SLC9A2, PHB1, ZEB2, NFATC1, ACAD11, DNAAF2, INSL6, SCAP, ERGIC1, AUH, CHIT1, VAV3, OBSCN, SLC1A6, TTC5, CYP2A6, JCAD, ARMH1, KLHL40, SEMA4D, VPS37A, KLHL18, CTDP1, ARHGEF19, PLCL2, C12orf71, ZNF510, PTPN1, NCAN, CYP27C1, SNCA, WDR83, BLOC1S6, MAN2B1, GATAD2B, NRROS, TNKS, ATF7, IST1, CD44, KRTAP9-6, ENTREP2, RNF212B, PHF23, C1orf185, RNLS, KRTAP1-1, SP5, PKN2, OPALIN, KCTD21, CYP26B1, PHC2, FRMD5, OR7C2, SCN11A, ANKRD10, LIN9, CPLX3, CUTC, ACTMAP, DDX51, IER5L, AP1S3, PARP1, COL6A6, CERKL, INSYN1, MAML3, FBXO42, KLHL25, CTSS, WWP2, ADORA3, MYO5B, PCSK9, BCL2, KMT2B, FAM219B, ETHE1, MTMR7, STX2, TMX3, BEST2, LAT, TEX26, FOXK2, HNRNPA3, ZNF652, PXK, STN1, NME9, MEIS2, ITGA2, FYCO1, PPHLN1, MPI, GNA14, ATP13A2, ZBTB47, ARHGAP26, ITGAM, ZPR1, PI4K2B, LCE3D, LCN6, LRIG3, PROC, NUMB, WDR48, SDCCAG8, DCP1B, PLCG1, RPH3A, TMPRSS11A, KIF2C, ABHD6, GIMAP1-GIMAP5, SNX14, NT5E, PDCD11, DNAI1, MACF1, ATP10A, SDAD1, ELOVL5, ST6GALNAC4, NKX2-3, NCOA2, RDX, DENND4B, MARCKS, CHCHD2, SAV1, IL36A, P2RX7, VPS13A, HGSNAT, MCL1, MYO18B, RAB15, CPED1, TF, PHYH, GTF3C3, ABHD5, TBX4, CNGA3, SYT13, NAAA, STK38L, SSH2, FBXW9, CNTFR, CSGALNACT2, KRTAP3-2, CNOT7, CYP19A1, SLC6A20, KRTAP9-2, ZFYVE16, TSHB, BLTP3B, ST6GAL1, SPECC1, KIF26A, TOPAZ1, RIN3, TNS1, INPP4A, RPRD2, PPM1K, CHURC1, CHD2, TRIR, PRDX2, NABP2, NT5C2, NDUFS5, GJC2, ZC3H12C, SLC6A12, CCT6A, PIGU, YAF2, RPS6KA5, PMF1, KRTAP2-1, CNOT2, SNCG, PHLPP2, LMO2, QTMAN, RFPL4B, SRP54, ITPKA, MFF, EBLN1, MMRN1, SSH1, LCE3E, CRISPLD2, INSL4, SERP1, CYP1A2, GMIP, NFKB2, ITPR1, FLACC1, DENND1B, ULK1, MARK1, ARPC2, GOT1, EN1, B3GNT2, ENO3, PPP3CA, KIF17, USP28, SPIDR, SPATA21, TLR3, PVALEF, INPP5D, IGFBP5, MRAS, GDAP2, KPLCE, PMF1-BGLAP, TWF2, LCE1F, LRIG1, CS, IGFBP2, RPL37A, SLC25A44, PRICKLE1, RNF216, SSBP3, UPK1A, CXCL10, IL1RN, EIF1B, ARHGAP33, LPIN3, RARS2, TCF15, RAB3GAP2, ENHO, EXOC6B, STT3A, KRTAP2-3, WDR82, C11orf91, TENT5C, EIF2B3, MPPED2, HIP1, DMBT1, DDI2, ANKRD33B, LIPT2, FAM177A1, TTC39A, GUK1, DCTN3, PTPN11, CPNE7, TTC28, TOMM7, STK31, DYM, PDE4D, CSNK1G3, GNAQ, ANAPC4, HECW2, PHOSPHO1, TNFSF11, PRKD3, TAF4, FCHSD2, PTEN, ARID4A, KLHL29, CCND2, NCOA6, CHD7, NUDT14, GATB, CCDC134, COL11A1, BEST4, KCNS1, ALDH1L1, ACAN, IL33, COG6, CCDC150, TOB2, CCR9, TRAK2, TOP1, IBA57, NREP, ST6GALNAC6, RALGPS2, SUN5, IQSEC3, SCARF2, CXCR1, ULK3, DMRTA1, WDR62, PREP, ATP6V1G3, MBP, TXNDC8, CA12, PHYHD1, CSF3R, CHRM1, FOXF2, MRPS5, DIAPH3, SH3GLB2, KIF5B, VWA8, DYRK2, TBCE, INO80C, CORO1C, BOD1, EMX1, KYNU, WDR64, TRIP11, FREM2, TAMM41, RUSC2, TMPRSS11D, HTR3B, CHAT, BCL2L13, ART3, TMEM244, NKTR, THSD7A, BTBD19, KANK1, PITX2, ABCA7, UHRF2, SMG6, ZKSCAN7, PDK1, RNF41, ARID2, TRUB1, RANBP6, EBF2, DEPTOR, RGCC, STK4, CR1, CDH3, COQ8B, ARAP1, TCAIM, RPS8, FBXO3, DDHD1, FCRLA, NUMBL, TMEM179B, VIPR1, MPO, MROH5, KPRP, GTF2E2, MAP3K9, CHRNE, EGLN2, PCF11, GIMAP6, RPP25, CASP8, CPLANE2, ZC3H7B, REEP4, KRTAP16-1, ZNF782, CTSV, USP3, GPR12, TLR10, MAPRE1, RTBDN, POLR2K, CAPRIN2, ST8SIA4, PHF5A, CDKN2C, EPS8L3, COX6B1, IL2, ASPG, PPP4R1, PSEN2, WNT3A, NMU, LTBP4, LCP2, FNIP1, TNFRSF13C, KRTAP1-5, SLC39A10, RIC3, CSDE1, AHR, EPHX2, BAZ2B, CPEB4, ATG16L1, CXCL11, MTAP, ATL1, SPR, SYT6, SUMF2, ICOSLG, ITCH, ENSA, PIEZO1, SYT12, ZNF791, USP15, CADM1, GPR33, IWS1, SCN1A, TARS2, PFN1, ITGAX, IL11RA, CD59, PDE4B, WBP1L, COMMD3, DMRT1, B4GALT5, EEPD1, NIN, IKZF2, ATG16L2, BLNK, LGI3, ISG20, ALAS1, MGMT, FAM241A, CSRNP1, SETD2, GOLPH3L, ERCC3, NACA2, KIF5C, RIMBP2, NPY, MAP3K2, GIMAP1, COX7C, SPRED1, LCE1E, TTC7B, TOPBP1, ABHD17B, MED21, EGFR, HNRNPUL1, RBMS2, PCGF6, ATXN1L, EXOC2, AKR1B1, KRT33A, VWA5B1, FAM20A, GEMIN2, UQCC6, DHPS, SCG2, PSEN1, FAM167A, SPTB, C2orf69, ANXA13, KRTAP9-7, CPSF6, LRRC8A, PADI2, RPP14, BRF1, DCUN1D4, CYTH3, SLC7A10, SLC4A11, LZIC, BSND, SAG, NCOR2, PLEKHO2, KLHL22, ZNF445, IFI16, CDH1, ARF1, TMPRSS3, LPCAT1, CTDNEP1, ATRN, ZCCHC4, LCN10, MON2, SPHK1, LCE2D, B4GALNT3, PHEX, ZCCHC14, XRCC1, FBXO45, UST, TTC21A, OR7A17, STIMATE, KLHL38, ACSM6, GPR15, AP1B1, KDM3A, C2orf66, XRCC6, MIA, TAB2, NPFFR1, TEP1, DNAJC16, PHKG1, DNAJC1, AIM2, SLC9A4, MBD5, CABP7, CCL20, FAF1, LMAN1L, MLLT10, NCOA3, ARHGEF3, TLR9, CHAC1, IQSEC1, NPR2, CNPY1, NUBPL, NEDD9, KRTAP9-1, PRR5, TXN, SLA, SLC18A1, POLE2, FAM219A, NINJ2, TTC21B, CFAP53, CRB1, STK39, TRA2A, ZNF536, SCMH1, ANTXR2, SLC9A8, MAL, USP42, MPEG1, IL18RAP, SFMBT1, WDR83OS, CLEC18A, FEZ1, TRAM1, TCF7L2, NIPBL, RPP25L, PTCH2, HSPB6, ERBIN, CERS4, CD180, NHSL1, PRPSAP2, ZSCAN20, ATF1, CEP170, POLR3H, CDKN2A, TMPRSS12, NKX2-2, PPP2R2A, PARP2, KCNK13, TIFA, IGF2BP3, AAR2, CPOX, RBMS1, CCDC122, MAFB, SEMA3G, CCDC196, ARHGAP15, PELI1, TPBGL, EEIG1, ECRG4, C11orf87, SS18L2, PTPA, RGS6, GSAP, GBF1, COMMD7, ARL14EP, SNRPA, IFRD2, PSMD14, NLN, TBC1D10C, FTCDNL1, SLC12A7, GAD1, PANK1, PWP1, ZZEF1, PTPN23, PUS1, CCR6, CACNA1C, RASAL2, TEF, RBPMS, SLC35F5, RAPGEF6, TPD52L3, TSC22D2, PBRM1, ANKRD18B, TUB, HHLA2, ACAA2, PALM2AKAP2, ZMYND8, PSMC1, FRMD4A, CYP2C8, ATP8B4, KREMEN1, SLC7A8, DIPK1B, MAP4K5, SULT6B1, CDC42SE2, MRPL55, KIAA0040, MTPAP, VWA3B, AKAP11, OR11H4, NUPR2, DPYD, PRXL2C, CR1L, FSHB, PRDM1, PAX1, KIAA1671, ALG10, SYT10, MED13L, HOOK2, POU6F1, KRTAP3-1, EDN2, TVP23B, ELAVL4, FOXO3, GCG, STAU2, GADD45G, TFPI2, CLDN7, BCL2L14, CHST1, KRTAP9-9, CASP10, EPC2, LIPG, CD47, TMEM26, HTRA1, URI1, SELPLG, GIMAP2, GLT8D2, TFAP4, ITGA6, TBC1D14, FARS2, TAF6L, C1QTNF12, MPHOSPH8, ITPKC, GET3, OASL, ZDHHC7, SUMF1, NMNAT1, ACOT11, HIVEP3, IL21, ABCA8, TDG, A3GALT2, DNMBP, SPTLC1, VPS18, SGSM2, TMEM106B, IL6, ADIRF, CCDC146, KRTAP17-1, EXO1, MGAT5, PPARG, SLC39A12, CSK, DNAAF9, ENOX1, GXYLT1, AKR1B10, ITPK1, DIP2B, STON2, RBBP8, TSPOAP1, AQP9, ARHGEF7, SREBF2, SLC35A1, TAT, RPL36AL, CEBPA, KIF20B, RELCH, DPP4, PSENEN, PAX7, NR5A2, NUP210L, NRAS, SLC44A3, IL38, KRTAP9-4, CBFA2T3, SLC37A2, PGAP1, TRAPPC6B, STARD10, TOX, CADM3, CUX1, TG, INSIG2, PCNX1, STUM, UBE2G1, DPP10, SDF4, IFT57, STOML3, FOXC1, CTAGE1, DNAH1, GATAD2A, HTR3A, SEZ6L, SATB2, SEL1L, BBS4, RFT1, BCKDHB, L3MBTL3, CDC25A, PSPC1, PLEKHG4B, CXCR6, IQGAP2, SPAG1, TBX18, GLIS2, PSPH, NFAT5, CHRNA2, FAM149A, AKAP13, LHFPL6, SLC2A4, GRPEL1, HES1, TDRD9, TMC2, ZNF74, SND1, PDLIM1, CFDP1, APOA1, CEP120, CD247, SCTR, PRKCH, ZNF644, CCNH, SLC39A1, DNAJC13, ANKDD1A, PTPRC, MGAT4A, TSPAN2, ZHX3, CCDC97, GORASP1, FOCAD, CSF1, CACNB2, RABGAP1L, EP400, AP1G1, MSMP, BUD13, NEK1, KDM2A, ZNF823, TMEM98, RNF11, CARD8, ACOXL, PARP11, DAZAP2, GP1BA, N4BP1, JPH3, ALDH1A2, GRIK3, SEC23A, CD320, LMO1, ZDHHC2, PLCL1, IARS1, TSPAN12, DNTT, KLF7, EIF2AK3, KLF3, TSGA10, HNRNPA1L2, ZNF490, MED15, JAK2, GCLC, UBE2O, TRIB1, RPAP1, CFAP61, STIMATE-MUSTN1, SGMS1, CFAP206, LCE2C, NRDE2, PRR5-ARHGAP8, ATAD5
